Source: Rummagene, which extracts columns of genes from supplementary tables. Genes are given as human symbols even where the study used another organism, and not in the table's order.

Genes (18): BRD2, CCL3, CNTN2, GLS, INS, INTU, IRF1, KNTC1, LBR, MIA, RAB3D, RBM8A, REL, RET, RORC, TEC, TOB1, TRD
Column: 41597_2025_5737_MOESM1_ESM.pdf-2-Code_1

Paper: PMC12475192
